Paper: PMC11271600
Source: Rummagene, which extracts columns of genes from supplementary tables. Genes are given as human symbols even where the study used another organism, and not in the table's order.

Column: 42003_2024_6542_MOESM5_ESM.xlsx-Tab_3-Unnamed_14
Genes (8): AKR7A2, AKT1, DHRS12, HLF, POT1, QDPR, TSR3, UTP18

Column: 42003_2024_6542_MOESM7_ESM.xlsx-Sheet1-Tab_1-list_of_clock_genes_C_or_clock-controlled_genes_CCG_identified_in_coral_and_symbiont
Genes (17): ARSB, BMAL1, CCL21, CIPC, CLOCK, CRY1, DHRS12, HEBP2, LONP1, PNPO, PRODH, PTK7, SCD, TEF, TSPO, UTP18, ZNF410
